Paper: PMC6680041
Source: Rummagene, which extracts columns of genes from supplementary tables. Genes are given as human symbols even where the study used another organism, and not in the table's order.

Column: asj-2018-0253.nxml--Unnamed_0
Caption: no significant difference was found at C6 between both of the groups (p=0.8936, p=0.3395) (**Table 3**)  The distance of the posterior subarachnoid spaceC3–C6 groupC2C3C4C5C6C7T1
Genes (6): C2 C3 C4A C5 C6 C7
